Source: Rummagene, which extracts columns of genes from supplementary tables. Genes are given as human symbols even where the study used another organism, and not in the table's order.

Genes (9): APTX COQ8A FXN MRE11 SACS SETX SIL1 SYNE1 TTPA
Column: v1.xml-Table_1-ARCAs

Genes (12): ANO10 APTX ATM COQ8A FXN MRE11 POLG SACS SETX SIL1 SYNE1 TTPA
Column: v1.xml-Table_1-Gene

Genes (27): AFG3L2 ATN1 ATXN1 ATXN10 ATXN3 ATXN7 CACNA1A CCDC88C DAB1 EEF2 ELOVL4 ELOVL5 FGF14 ITPR1 KCNC3 KCND3 NOP56 PDYN PNPT1 PPP2R2B PRKCG SPTBN2 TBP TGM6 TMEM240 TTBK2 TWNK
Column: v1.xml-Table_2-SCA

Genes (25): AFG3L2 ATN1 ATXN1 ATXN10 ATXN2 ATXN7 CACNA1A CCDC88C DAB1 ELOVL4 FGF14 IFRD1 ITPR1 KCNC3 KCND3 NOP56 PDYN PNPT1 PPP2R2B PRKCG SPTBN2 TBP TGM6 TMEM240 TTBK2
Column: v1.xml-Table_2-Gene

Paper: PMC6516769
